Gene lists read by software from the paper's tables and supplementary files (Rummagene). Names were converted to human gene symbols, whatever the organism studied; row order is not kept.

Genes (207): AACS, ACAT2, ACSL4, ACSS2, ADAM9, ADGRE5, ADGRG6, ADIPOR1, AGRN, AMIGO2, ANTXR1, APLP2, APOB, APP, ATP6V0A2, ATP6V0D1, ATRN, AXL, B2M, BMPR1A, BNIP3, BNIP3L, C1GALT1, C5orf15, CA12, CALCOCO2, CCPG1, CD151, CD276, CD46, CD63, CD81, CDC50A, CLCN7, CLN3, CNTN1, COL18A1, COL5A1, CRIM1, CYB5B, CYP51A1, DAG1, DBI, DCBLD2, DHCR24, DHCR7, DYNC2H1, EBP, ECE1, EFNA5, ELF3, ERBB2, F2RL1, FA2H, FASN, FDFT1, FDPS, FZD2, FZD6, GABARAPL2, GCNT3, GINM1, GJA1, GOLGA7, HLA-A, HLA-C, HLA-G, HMGCR, HMGCS1, HMOX1, HS1BP3, HSD17B7, IDI1, IGF2R, IGSF3, IL6ST, ITM2B, JAK1, KIRREL1, LAMC1, LAMP1, LAMTOR1, LDLR, LEPROT, LGR4, LHFPL2, LMBRD1, LPIN1, LRP10, LRP6, LSS, LTBR, MET, MFGE8, MFSD1, MGRN1, MICA, MID1IP1, MOSPD2, MPZL1, MVD, MVK, MYRF, NBR1, NCOA4, NDFIP1, NDFIP2, NECTIN3, NEO1, NFYB, NIPSNAP1, NOTCH1, NRP1, NRP2, NRSN2, NSDHL, NT5DC2, OCLN, ORAI1, OSMR, OSTM1, PBXIP1, PCYT2, PERP, PHYH, PI4K2A, PLAU, PLD3, PLPP2, PMEPA1, PRXL2A, PTPRF, PTPRJ, PTTG1IP, QRSL1, RAB4B, RAB7A, RAB9A, RBM5, RDH10, RHOB, RNF149, RRAGC, SCARB1, SCARB2, SCD, SDC4, SDCBP, SDHAF2, SERINC1, SERINC3, SFT2D2, SLC12A7, SLC1A5, SLC20A1, SLC25A1, SLC26A2, SLC2A1, SLC2A3, SLC35C1, SLC38A1, SLC38A2, SLC39A1, SLC47A1, SLC48A1, SLC4A2, SLC4A7, SLC52A1, SLC6A6, SLC7A11, SNX17, SPINT2, SPP1, SPPL2B, SQLE, SQSTM1, STARD4, STEAP3, STOM, SYT1, SYT13, TAX1BP1, TERF1, TFRC, TGFBR2, TIMP2, TM4SF18, TMBIM1, TMEM106B, TMEM132A, TMEM50A, TMEM59, TMEM9, TNFRSF10A, TNFRSF10B, TNFRSF12A, TNFRSF1A, TOLLIP, TPBG, TSPAN14, TSPAN4, TSPAN6, TTYH3, UAP1L1, VAMP8, VLDLR, ZBTB11
Column: 41420_2025_2440_MOESM11_ESM.xls-B_Significantly_upregulated-Gene_names

Genes (151): ADI1, AFAP1, ALKBH2, ARSA, ASAH1, ATF7IP, AURKA, BAZ1A, BCAR3, BNIP1, BRIP1, BUB1B, C11orf68, CCDC80, CCNB1, CD109, CDCA2, CDCA8, CDK17, CDK5RAP1, CHTF8, CIAO3, CISD1, COX15, CPSF3, CTSA, CTSB, CTSC, CTSD, CTSL, CTSS, CTSZ, CYP1B1, DNAJB4, DNASE2, DNMT1, DPP7, DPYD, ECT2, EIF4ENIF1, ELAC2, ELP2, ELP3, EPDR1, ERCC2, FAM111B, FANCD2, FANCI, FASTKD2, FUCA2, GALC, GALNS, GALNT3, GATC, GEMIN7, GGH, GLA, GLB1, GLG1, GNL2, GNS, HEATR3, HELLS, HEXA, HEXB, HYPK, IGFBP7, KBTBD4, KIF20B, KIF22, KIF2C, KLF16, KNSTRN, KRIT1, LANCL1, LGMN, LIPA, LMBRD2, LUC7L, MAD2L1BP, MAN2B1, MEN1, METTL2A, MKI67, MKLN1, MORC4, MRPS16, MUC5AC, MUC5B, NAGLU, NDUFV3, NOL11, NPC2, NR1H3, NTHL1, P3H4, PCLAF, PECR, PLBD2, PLEK2, PLEKHA5, PLK1, POLD1, POLD2, POLD3, POLE, POLE2, POLR2D, POLR3C, PPAT, PPT1, PRCP, PRIM1, PRIM2, PRMT7, PTMA, PTMS, PTOV1, PYURF, RANBP6, RTF2, RXRB, SCPEP1, SDF4, SMAD5, SMARCD1, SMTN, SOS1, SPDL1, SSNA1, SUPT4H1, TAGLN, TAP2, TBXAS1, TIMM17A, TNC, TNS4, TOP2A, TP53I3, TPM1, TPP1, TRPC4AP, TTC4, TTK, TYW1, UBE2C, UHRF1, USP11, XRCC4, ZC3HAV1, ZNF185
Column: 41420_2025_2440_MOESM11_ESM.xls-C_Significantly_downregulated-Gene_names

Paper: PMC11968834
